Source: Rummagene, which extracts columns of genes from supplementary tables. Genes are given as human symbols even where the study used another organism, and not in the table's order.

Genes (8): AKAP8, HNRNPDL, HNRNPH1, RBFOX1, RBM10, RBM20, USP42, WAS
Column: v1.xml-Table_1-Protein_s

Paper: PMC11843573
